Gene lists read by software from the paper's tables and supplementary files (Rummagene). Names were converted to human gene symbols, whatever the organism studied; row order is not kept.

Genes (10): CLDN1 HSPA1A OCLN MUC2 TJP1 HMOX1 TFAM SIRT1 NRF1 HSPE1
Column: main.nxml--Genes
Caption: (TaKaRa) according to the manufacturer's instructions. All primers were designed using Primer 5.0 software (**Table 2**)  Gene primers sequenceβ-actinHSP10Hsp60HSP70HSP90CLDN1TJP1OCLNmucin-2SIRT1PGC-1αNRF1TFAMNRF2HO-1IL-1βTNF-α

Paper: PMC8498463
